Paper: PMC10933478
Source: Rummagene, which extracts columns of genes from supplementary tables. Genes are given as human symbols even where the study used another organism, and not in the table's order.

Column: 41598_2024_56613_MOESM7_ESM.xlsx-TableS3_screen_results_RFP-Unnamed_1
Genes (93): ST8SIA6 MEN1 SMARCA4 MYCBP2 PML STK11 PIN1 DIAPH3 CTDNEP1 NSDHL SYNGAP1 PDPK1 PTEN RCN1 LIMCH1 NRM NPM1 CTRL STARD10 ADK MSH2 HDAC3 ARID4A DNAH1 TCP1 RANBP2 HSFX1 CARD8 BDH1 DAZAP1 NDE1 S100A4 RTN2 LNPK CAMSAP2 SIRPG RB1 NEMP1 TOR1AIP1 KAT8 TEN1 EIF1AX FAR1 ECD ARHGAP18 PLXDC2 TMEM147 LEMD3 RFX7 GOLGA1 CPEB2 NIPBL NDC1 NUP153 TPR SULF1 PPP2R3A BANF1 NUP98 PRKCA NHS ATL2 SPAST HNRNPU CNBP TRMO ATP9A TP53 PPFIBP1 ASAP3 RASA1 LMNB1 SEPTIN7 SCHIP1 NF2 LMNA ELF2 SCFD2 POMGNT2 CTCF ERN1 ALOX5AP MRPL43 ARRDC3 RPL22 ELOVL1 LY9 FHL1 TMEM170A SUN1 DDX56 CHST14 RAB40B

Column: 41598_2024_56613_MOESM7_ESM.xlsx-TableS4_validation_rfphits_stat-Unnamed_1
Genes (7): CTRL RASA1 MYCBP2 NRM ARID4A LNPK CTDNEP1

Column: 41598_2024_56613_MOESM7_ESM.xlsx-TableS5_screen_results_GFP-Unnamed_1
Genes (28): ALOX5AP TOR1AIP1 RTN2 HDAC3 CNBP STK11 ATP9A PDPK1 CTRL CAMSAP2 ARID4A LMNB1 TP53 SEPTIN7 STARD10 BANF1 CTDNEP1 SMARCA4 NDC1 RB1 DNAH1 TEN1 ST8SIA6 RPL22 NHS PRKCA NIPBL ERN1

Column: 41598_2024_56613_MOESM7_ESM.xlsx-TableS7_morphology_area_stats-Unnamed_1
Genes (5): CTDNEP1 CTRL POMGNT2 LMNB1 TEN1

Column: 41598_2024_56613_MOESM7_ESM.xlsx-TableS9_screen_targets-Gene_Symbol
Genes (93): DDX56 PPP2R3A RFX7 SCHIP1 HDAC3 ASAP3 ERN1 CNBP RANBP2 ADK ARRDC3 DAZAP1 ELOVL1 RB1 MEN1 TPR BANF1 RAB40B GOLGA1 LEMD3 NIPBL NF2 STK11 PML BDH1 SUN1 NRM PDPK1 NPM1 MSH2 LIMCH1 HNRNPU ST8SIA6 TP53 RPL22 CTDNEP1 SMARCA4 ECD ALOX5AP S100A4 NUP98 LMNA SULF1 ATP9A MRPL43 TEN1 PSMC1 RCN1 SPAST ATL2 RTN2 SIRPG CTRL LMNB1 ELF2 NUP153 DIAPH3 CARD8 EIF1AX NHS ARHGAP18 SCFD2 PRKCA NEMP1 TOR1AIP1 LNPK MYCBP2 TCP1 LY9 SYNGAP1 RASA1 DNAH1 FAR1 ARID4A TMEM147 NDC1 STARD10 PIN1 CHST14 KAT8 PLXDC2 HSFX1 FHL1 CTCF PPFIBP1 TRMO NDE1 TMEM170A CPEB2 CAMSAP2 POMGNT2 NSDHL PTEN

Column: 41598_2024_56613_MOESM7_ESM.xlsx-TableS23_qRT-PCR_seq-q_RT-PCR_primers
Genes (7): NRM GAPDH STK11 ARID4A RB1 RASA1 CTDNEP1
